Paper: PMC9789591 (part 3 of 4)
Gene lists read by software from the paper's tables and supplementary files (Rummagene). Names were converted to human gene symbols, whatever the organism studied; row order is not kept.

Column: 12936_2022_4411_MOESM8_ESM.xlsx-Annotation-Gene_Symbol
Caption: 20 most enriched Metascape ontology clusters in genes upregulated by schizont-infected cells (Additional file **8**)  Additional file 8. Term annotation and pathway enrichment analysis for genes significantly upregulated in primary rhesus macaque hepatocytes infected with schizonts in comparison to uninfected samples. This analysis was performed with Metascape. Source data associated with Fig. 2
Genes (1991): SESN3, TSNAX, HSPA4, THAP5, BPGM, HOOK1, CHD7, PLS3, ZNF597, SGCE, TMEM87B, PKD2, SYNM, RLF, FAM135A, DYNC2H1, ZMYM5, YTHDC1, RASSF8, FZD4, XAF1, RBM41, EMB, CAND1, IL12A, MFSD6, EIF3A, SYTL5, DEPDC1, FOXO1, NUFIP2, FAM221A, SRPK1, CPAP, CDC73, MTM1, RNF6, FIGNL1, VPS54, DEUP1, ZNF347, ASAH1, TWF1, MILR1, ZNF311, ZNF606, SENP6, ADGRG6, R3HDM1, CCL19, CASK, SERPINE1, GPATCH2, EDEM3, SLC7A11, HTATSF1, XPR1, PRKACB, MXRA5, SDCBP, ATAD2B, CDV3, RGS2, BMPR2, KPNA5, GBP6, CENPC, SHLD2, AGTPBP1, DNAJA4, GRB14, TTF1, DCLRE1C, MAP9, NUDT12, RHOBTB3, RNF170, ZRANB1, NCKAP1, KLHL8, F3, CDC37L1, STYX, SMAD5, ZFYVE16, RAB12, CNTLN, ZFP90, EIF2A, GOLT1B, RIF1, EEA1, ARL5A, MIMS1, CYRIB, HINT3, THAP2, LMBRD2, CENPK, SLC30A9, SLC9A2, STRN3, DDX52, ZNF658, PTEN, LNPK, THADA, STX17, MPDZ, TMED2, DCUN1D1, SNTB2, PDCL, GPAM, AKAP10, UTP20, PUM2, SLC16A1, ELOVL5, STXBP5, ZNF354A, RO60, WDR19, NOC3L, NCEH1, ATXN3, PRELID3B, AFDN, CCDC25, NF1, SBDS, DCT, STRBP, HELZ, RNF145, DHX29, PYGO1, ATM, NR3C1, ARHGAP11A, FBXO11, GPRASP1, ZNF92, SECISBP2L, GABPA, PHLDB2, PPP1R14C, USP16, ZFPM2, ASPM, PARP14, RASAL2, ZDHHC21, KCTD9, FERRY3, KIF27, KIF23, SLC25A27, HNRNPH1, ARL1, AHI1, ZFP14, PDHX, SPIN3, SANBR, MYBL1, DOCK10, TMEM68, RESF1, DDX21, ANAPC4, TASP1, GLYATL1, CAB39, TRANK1, SULT1C4, TIA1, SMURF2, SF3B1, RABGGTB, ARK2N, SEPSECS, RFK, RSRC2, PTX3, SCP2, LRP6, SLC39A8, IL6ST, EVI2A, GCC2, CCL3L3, FAT1, SAV1, GNAI3, ZNF449, IFNAR1, CCSER2, EMSY, WDR11, NECTIN3, WRN, PNISR, SPTLC1, EXPH5, CBX3, SENP2, ACTR3, PALS2, FGF7, CENPF, ADAMTS3, SUZ12, ZCCHC7, DNAJC3, RNF103, N4BP2L2, GPR183, KIF2A, KLF9, KLHL28, LMO7, MPEG1, VPS13C, ARB2A, UTP3, CALU, HAPSTR1, ERGIC2, C2CD5, ZNF684, DRC9, GPCPD1, TRPS1, BMPR1A, ZC3H6, CCDC141, PCDH20, LYSMD3, TBCEL, ZUP1, EIF2AK3, INO80D, DDX1, AMMECR1, DDX50, RNF128, DTNA, TRMT11, TSPAN13, RALGAPB, METTL18, PUS10, MYSM1, ZNF180, RECK, UBE2H, USP33, ANKHD1-EIF4EBP3, NEK7, FBXO30, DNAJC10, MED13, ZBTB33, B3GNT2, AFF1, GBP3, EP300, ZNF485, SDAD1, MBD5, BRD10, ZNF337, ZNF471, SMARCA1, TMED7, GGCT, PNCK, IREB2, ELMOD2, LRRC8D, ABCB1, MITF, SRGN, UBE3A, CHD2, CHD9, PIKFYVE, TNFSF10, UVRAG, FLRT3, METAP2, PPP1R12B, FYB1, HIVEP2, CREBRF, PHACTR2, TAF1, ZFP37, ARFGEF1, ZC3H11A, SELENOI, ANKRD26, PMAIP1, MLH3, MAP3K20, TCF12, ARHGEF28, MNDA, TRAF5, ZNF284, PTPN4, RGS16, SMIM15, DMTF1, ELF1, FAS, PBRM1, AGO4, PHTF2, SOS2, RAPGEF6, VPS4B, GOLGA4, NNT, ZBTB20, ABHD5, BTRC, CLIC2, MED23, LRRK2, PRKCI, CTNNAL1, SCARB2, CENPQ, CPLANE1, PROX1, ATP13A4, RC3H2, SPG11, TDRD6, TYW5, LRP12, TRIM24, SNX10, LATS1, ANKRD1, MKLN1, CLASP2, VPS13B, PIK3CB, RAB11FIP2, FER, TMOD2, RIGI, EIF4E, SERAC1, ATP2B1, NHLRC3, DSC3, CDKL5, WDR43, SAMD9, ATP2C1, SCAF8, ZNF546, CFAP69, ZNF234, USP24, ABLIM1, ZNF451, OPHN1, ZNF112, IVNS1ABP, TLK1, UAP1, EDA2R, NSUN6, URI1, TAF5, RNF13, MATCAP2, KYNU, RSF1, ZMYND11, EVI5, DDAH1, RNFT1, SPAG1, PNPT1, CEP57, NBEAL1, MAPDA, RIOK3, RAD51AP1, WASHC4, TAOK3, TENT2, PLCXD2, GCNT2, ZBTB38, ANTXR2, DCAF17, CACNB4, ZNF420, ZNF146, IFIT1B, SOBP, SMC2, PRKAA2, JAK2, DDX60, SLC2A2, ANKRD50, GEN1, THOC1, ZNF652, COPS2, EIF4A2, MINPP1, TRMT6, MTX3, CLSPN, MAP2K4, LACC1, GFM1, FIGN, NMT2, TIGD1, IQGAP1, USP48, GPD2, EFHC1, ACKR4, CEP295, FSBP, EXOC1, NIPBL, AKAP6, SLC25A30, ARHGAP42, ZNF334, BIVM, TIGD2, ANP32E, HAUS6, SLC17A5, CHORDC1, ZNF224, TEC, SLC35A1, SMC4, TAF1A, ZNF260, TRIP11, GOSR1, MAP4K3, WAPL, KLB, NLK, SAMTOR, CNTF, ONECUT1, GINM1, CHD8, TENT4B, ATOSA, GSAP, EHBP1, MON2, DLG2, ZZZ3, PPP6R3, NPAT, BTAF1, ADAT2, UBR2, SEC62, ZNF382, STK17A, ADAM9, PPP3CA, HSDL1, NETO2, SLC2A13, CLCN5, FAM161A, MOB4, DCPH1, SPART, PPWD1, FGFR1OP2, PRPF39, ERLEC1, DCBLD2, SLC35G1, VPS37A, LYPLA1, TRIB1, CD164, HPS5, IRAK4, GPNMB, CRYBG3, USF3, STK38, RBPJ, JAK1, GALNT4, TAF1D, TJP1, PTGR2, WDR48, ZNF445, LCA5, ZNF615, CDC42EP3, OLR1, CLPX, UTRN, SEC63, CREBZF, ZNF41, PANX1, RPGR, RLIM, ZDHHC20, PKDREJ, PPAT, FAR1, CAMK2D, S100PBP, KLHL15, TTC14, DNAI7, DENND4C, ABCA1, NR1D2, SPRY4, SMC3, CCDC88A, SYK, IFT74, IPO8, CEP112, TM9SF3, INSIG2, DYNLT3, PPP1R12A, LYST, PCM1, RSPRY1, BTBD8, SLC1A3, GOLIM4, RIOK1, IFT80, KLHL7, RBM48, NFE2L3, STIL, UGT2A1, SKAP2, PGGT1B, RALGPS2, POU2F1, AMD1, GJA1, TGDS, IFI44, VRK1, HOOK3, PTGS2, CCDC181, ZNF33A, DNAJC28, ATAD1, ICAM4, APPL1, ATXN7, ATP7A, PALS1, SVEP1, THAP9, OGA, EIF5B, PLCB1, LIMA1, OXR1, ABHD3, ASH1L, HS2ST1, GOLGA5, BRCA1, LIMS1, GMCL1, ZNF704, PTAR1, CHM, IGFBP5, TPP2, CYRIA, PSD3, CLOCK, UBR1, CDH13, RANBP3L, IBTK, REEP3, BIRC2, PHF3, RDH14, CFAP43, FSD1L, ERP27, PTP4A1, ZNF845, OSGIN2, ZBTB35, TMEM65, DAAM1, ATG4A, SESTD1, SWAP70, APC, STXBP4, FAM184A, ARHGAP5, WWC2, WWP1, ATP11B, DNTTIP2, ZNF106, GNAQ, ANKRD34B, TXNDC16, CEP120, C2orf69, ADAM10, CASP3, SCRN3, CD55, TOP1, ERBIN, ZNF75D, AOAH, HMGN5, C8orf44-SGK3, TAF1B, LNX1, LAMB1, TNFSF4, INPP5F, CLEC4A, ZNF225, SGK3, SRPK2, PAN3, TCERG1, CDKL2, RAB18, DNASE2B, PDS5A, MYO6, LCORL, PRMT3, SFRP1, NGLY1, PRKD3, KDM7A, NBN, SLC2A12, BLZF1, RALGAPA1, SLC26A2, MYLK, CEBPG, FRK, CERT1, MYO9A, CPED1, C5AR1, SLAIN2, MAP4K5, ME2, NFYB, TET2, KIAA1586, SGO2, KLHL23, PLN, USP15, ZMYM4, STOX1, ZNF600, KRAS, CYP1B1, ATF1, SLC35A3, GPR180, CNOT6L, CALML4, TRIM23, BLM, IL18, PGM3, MFAP3, FKBP14, TNKS2, ERCC6L2, ATP10D, ARHGAP18, U2SURP, BIRC6, STEAP4, MYO5A, EPM2AIP1, SCLT1, CCNT1, PHF20L1, NCOA6, DPP8, HIBCH, RBL1, MYL7, PHOSPHO2-KLHL23, SCEL, TMED7-TICAM2, SUPT16H, IMPACT, ARID4A, SLC46A3, LIN7C, OFD1, RMND1, KIDINS220, GPR34, SMC5, ZNF518B, PKN2, MOSPD2, ZDHHC17, AGTR1, ETAA1, SLC25A24, MAML3, DENND5B, CEP162, BICC1, ERI2, STK17B, ARFIP1, TMX1, ZNF644, MTDH, MED1, TRAPPC11, SORBS1, CAPN7, RECQL, ATP6AP2, PWWP2A, PALMD, CCL5, TRIM37, ERRFI1, TXLNG, AKAP5, SLC39A6, PPP1CB, TTLL7, SERINC1, RRP15, HSPA13, RTTN, SPOPL, PPM1B, PLA2G4A, SCML1, GLCCI1, BIVM-ERCC5, TNRC6B, STXBP5L, CXCL10, RTCA, CCNL1, DCLK1, CREB5, PNRC2, TERF1, NSD1, KTN1, SETX, DONSON, SLC46A2, VIRMA, MGA, FXR1, FOXP2, LCOR, CABP5, NAA16, NUCKS1, SLC17A8, SCAF11, PDCD1LG2, PTPDC1, THOC2, NIN, PTGR1, GTPBP10, SLC9A6, UBR5, PICALM, PHC3, CIP2A, UGT1A4, KLHL24, PROM1, ZFAND4, TMEM154, EFR3A, FOXP1, RB1, ARID4B, MINAR1, NARS1, MACF1, NCK1, OTUD6B, MTMR6, GLCE, SOAT1, ATL2, MZT1, RBM26, KIF13A, MEGF9, PUS7L, ZNF277, NABP1, ZNF345, PNN, MTRF1, FAM8A1, ZBED6, ABCA5, EPC2, WAC, MBTPS2, BBS7, DMXL2, TRMT13, CEMIP2, CEP152, TSC1, COL8A1, DMXL1, ZCCHC14, PIK3R4, FILIP1L, KLF7, AFTPH, C5orf34, FBXO48, FAM117B, NPTN, SLK, BDP1, FNIP1, BORA, MTMR2, ARHGAP29, TGFBR3, PCF11, EPRS1, HSPA4L, PLXNC1, RAB8B, ZNF613, WDR26, GSKIP, MYO1B, IFI16, METTL4, STK3, FAM171B, ARSK, PIGA, POGLUT1, ZNF711, YIPF6, WNK1, SLC38A2, RAB3GAP1, DNAJC27, DNA2, NFE2L2, TAOK1, DPY19L4, NUS1, TFEC, PDK4, SNX16, THAP6, KPNA3, STXBP3, LRRCC1, GPRASP3, SASS6, VPS50, CYP19A1, RAB29, KNL1, GNAI1, TRIM2, C8orf48, TGFBR1, COL5A2, TSC22D2, UACA, BBX, ZNF639, ZFR, ZFAND1, ZNF879, NADK2, ITPR2, TMEM26, MRTFB, GHR, ECHDC1, RBBP8, ANKRD6, SEPTIN7, ETNPPL, WDR3, MAK16, YIPF4, IDO1, ADH7, MGAT4A, MINDY2, APAF1, EFCAB7, BAZ1B, ZNF354C, ZNF23, FPR2, AGGF1, ADGRG2, SMC6, FRYL, ZFP69B, UBA6, CEP83, RSRP1, SENP7, TIMP3, PEG3, SHOC2, ZNF223, CUL3, UHRF2, BRWD3, CD83, MINDY3, OBI1, PLAA, DOP1A, OGT, FAM111A, EML4, RELCH, CD38, USP1, ENTPD4, NKTR, POLK, EDN1, PLCL2, LPCAT2, PAQR3, SORBS2, WDR7, MIB1, MAP3K7, TRIM59, OTUD3, GFPT1, USP25, TAF2, PPARGC1A, NEDD1, ZNF680, TTC3, DENND4A, CAV1, GALNT7, FAM114A1, CLGN, CSE1L, GNA13, LIN54, ACSBG1, NEK2, POLR3F, SCFD1, HECTD1, OSBPL8, CGGBP1, PHIP, COL11A1, PLEKHA1, TTC13, TTN, SLC1A1, PRSS23, MPP7, ANKRD31, DDX60L, NAE1, PRPS2, TM9SF2, WIPF1, PLEKHH2, HAUS3, ITGA1, IFT81, C10orf88, PNPLA8, NSRP1, MMUT, RWDD4, RUBCNL, NIPAL2, CPD, RND3, ZNF248, NCOA3, ALG10, MTUS1, IFRD1, LYZ, MFSD1, USP38, RASGRP1, LNPEP, ZFHX3, ACAP2, AMN1, ATRX, TREM1, DNM1L, FRS2, WSB1, RBM25, RCBTB1, RAI14, ATF2, ARFGEF2, CLCN3, DNAJC13, PWWP3B, UGGT1, NPEPPS, GALNT1, MALT1, PLD1, ANKRD17, ZC3H12C, SCAMP1, TCAF1, PCMTD1, TMED5, PPM1A, SAMD9L, ARAP2, PATJ, PDP1, MAP3K2, MAGI3, SLAMF7, PROSER1, NRIP1, FBXL3, CLK4, MCM8, NAA30, BRD7, TBC1D8B, SETD7, CNN3, NHSL2, ADGRL3, ITGB1, MTF2, NAMPT, ZNF568, CCDC186, ARHGAP21, CCDC6, ZMPSTE24, PDS5B, ST3GAL6, SLC41A2, ALG10B, SMARCA5, GKAP1, AZI2, ALS2, CARNMT1, ARHGEF6, ANKRD42, PPP4R3A, TUT7, KRIT1, TMEM184C, SLC3A1, SLC25A32, CD2AP, RTKN2, TATDN1, CCNG1, OSBPL3, RIMOC1, TRAPPC8, SLC35F5, MIA2, NEK1, ZNF507, NHLRC2, ZNF33B, NAA15, AGPAT5, POC1B, DIS3, PPP4R2, LPAR6, ZRANB2, HLTF, RBBP6, VPS36, DLD, ZNF28, MGAT5, UGT1A8, SOX10, RGS1, PI4K2B, HIVEP1, HECA, STARD13, ZNF181, TRIM38, RBMS1, TMX3, ABCE1, MTMR9, ME1, CHN2, WDHD1, TLR6, DDIAS, ZNF582, ETV3L, SRP54, TTF2, RPS6KA6, MDN1, BAZ1A, FAM13A, GPBP1, QSER1, ALPK1, SLF2, ZFP30, SNX2, IARS2, UHMK1, NUP153, CEBPZ, ICE1, FAABTP, EIF5, COBLL1, CREB1, C6orf120, KCTD3, RPS6KB1, TIMM21, WDFY3, PRPF38B, HERC4, NAA50, GNPTAB, PKP2, ODR4, IFT88, TGS1, OTUD4, ASNSD1, TTLL5, ZNF571, ASXL2, KLF4, FNDC3B, ZNF790, NCOA2, NAP1L2, ZNF502, DPH3, DGKH, EIF5A2, RANBP2, KDM5A, EIF2AK2, RFX7, DUSP16, DSC2, ZNF470, ITSN2, DAB1, NT5C3A, VPS8, KLHL20, TMTC3, STK26, RHOQ, GOPC, CFAP44, ZNF83, REL, PIK3R1, PPIG, FASTKD1, FLRT2, SPTSSB, RAD54B, KIF1B, PLS1, LGR4, IRAK3, ATP13A3, PIAS1, SREK1, NR5A2, UGT1A5, GCLC, TBC1D4, GNS, YOD1, MERTK, ATP1B1, DUSP19, FAM199X, ZNF595, CACNA2D3, HACD2, INHBA, CLIP1, MMP3, TMEM255A, HMMR, KPNA4, ZNF160, TBK1, LRIG2, HOMER1, GIN1, PDE8B, PJA2, RIC1, PABIR2, SETDB2, FGR, GPR155, PCNX1, EPM2A, SGO1, EXOC5, USP9X, PMS1, PSME4, SPP1, PCED1B, TACC1, SSR1, SOCS5, ZFP62, ZNF26, GOLGB1, C1QTNF3, TBC1D23, AHR, SLC25A36, LPL, RAD17, ELOVL6, ZNF45, NOP58, IFIT2, ZNF280D, GXYLT1, ZKSCAN8, APOB, ENPP4, NUCB2, KIF20B, BCLAF3, GOLM1, MTREX, RPF2, TFPI, BICRAL, FGG, TASOR, SPAG9, TRMT1L, GMFB, RASA2, MTBP, RASSF6, MLLT3, DUSP6, CCL4, XRN1, RCAN1, FANCM, TRIM22, FMR1, C1GALT1, USP7, NAA25, FBXW11, MBNL3, TBCK, SNX13, C5orf24, MAP2, SKIL, ZNF570, SLC12A5, ARHGAP12, ERCC6L, SOX5, HECTD2, ZNF605, ZNF514, MAN1A2, SLC12A6, RIOK2, UGT1A9, MIPOL1, POLR3G, RAB10, GLS, SHROOM3, DOCK11, NFIA, DDX18, SLTM, BMI1, RB1CC1, ZFC3H1, PEAK1, ZNF638, MBNL1, CYBB, PTPN12, ZMYM2, HBS1L, ERMP1, ARL13B, NAIP, HEATR5B, LIG4, PLEKHF2, ITSN1, NSD3, STS, IKBIP, BBS12, TVP23B, AP4E1, RRM2B, MPHOSPH9, ROCK1, JRKL, PDCD4, FAM13B, ASPH, PTBP3, NEXN, CCP110, IFIT3, MMD, KLF8, RNF14, N4BP2, ZNF302, USP54, PPP1R2, RAB6A, CROT, ZNF426, ATAD5, OSBPL11, DHX36, TNFSF13B, ORC3, SH3BGRL, TPR, TCEANC, IPMK, SGMS2, CLHC1, ANKRD13C, SIRPB2, NT5C1B-RDH14, USP45, BTBD7, EGFL8, CORO6, SRBD1, ITGA6, CCSAP, THUMPD3, DICER1, RASSF9, VNN1, DSG2, CPEB4, LRCH2, MSR1, MIER1, CEP70, AHCTF1, CRYBG1, MRFAP1L1, RANBP6, STEAP2, SLC25A51, PPP1R15B, ZNF800, RASA1, APPBP2, VAMP7, NUP58, AIM2, CSGALNACT2, ZNF292, PDLIM5, ZNF778, CXCL6, CDC7, NAPB, TMEM33, ST8SIA1, ESCO1, ZNF69, UGT1A10, ZNF566, PRMT9, DOCK9, CALD1, CREG1, RABEP1, PRRC2C, RGS18, UBE2W, USP46, BLOC1S6, RBM24, UGP2, GRAMD1C, CAMSAP2, RLIG1, C21orf91, ATP6V1C1, OPA1, CDKN2B, STK38L, LEFTY1, SCAND3, KIF21A, UGT1A3, CENPE, DOCK7, CCL20, IFT54, HCFC2, GADD45A, COG6, KBTBD8, NMD3, WNT5A, ADAM21, DUOX1, CRIM1, LIMCH1, L2HGDH, PRPF18, THUMPD1, GAN, TAB3, B4GALT6, ZNF614, FUT8, RFC1, ZNF770, DNAJB14, MAML2, FPGT, TLR4, GBP1, AMIGO2, CLIP4, PERP, ENPP1, ZBTB11, LHFPL6, SYNE2, DNAJC21, SIX4, BCLAF1, CSNK1G1, DDX46, PLOD2, JMJD1C, TOPBP1, CD86, SPRY3, ATMIN, TLR3, BTC, CXorf58, LARP1B, NCOA1, NLN, IFIH1, VGLL3, RBAK, LTV1, POLI, HACE1, HBEGF, STAG1, KMT2E, ZMYM6, SNX14, ZNF441, ATF7IP, AK9, AKAP11, RABGAP1L, TOGARAM1, HSPE1-MOB4, BOD1L1, ZNF367, AIDA, CSF2RB, CLDN12, MAPK6, ZMAT3, ADGRL2, FNBP1L, NCOR1, EID3, DOCK1, WDR35, UGGT2, NEMF, SHPRH, RORA, ACBD3, CLTC, XPOT, CEPT1, MRE11, TRMT10A, TMEM47, SPEN, ZC3H13, PCYOX1, ALCAM, MIS18BP1, TGFB2, TOP2B, TLL1, AK3, PPP4R3B, DEK, CCDC68, IPO11, KIAA0232, YTHDF3, SPAST, ARID5B, C9orf72, RPAP2, ZNF532, RMDN2, RAB3GAP2, TFRC, API5, GUF1, SCOC, FGD4, OSTM1, CFAP97, ZNF30, LARP4, ZNF268, FKTN, TRPV2, CHD1, CMTM6, TTC19, UGCG, HDIP1, AGPS, CCDC126, AGL, BLTP1, ZNF281, VPS13A, CASP8AP2, EPSTI1, ALG6, PYROXD1, UPF2, BACH1, MED13L, TANK, MAN2A1, POLR1F, SOCS4, CEP170, ANGPTL7, ZNF461, UGT1A7, BHLHE40, NIPA1, ZNF484, EEIG2, SLF1, ABCD3, PALB2, DIPK1A, SIPA1L2, CEP350, GPR65, ATG2B, SLC30A5, PRP4K, PAXBP1, MANEA, MTCP1, YME1L1, ATAD2, ZNF84, PHF14, WDR44, ZHX1, SKIC3, CTSS, LRRC58, GDAP1, PLK2, SOCS6, TDRD3, VEZT, RFESD, GBE1, CRLF3, ZNF100, DST, FPGT-TNNI3K, PTBP2, PIBF1, MKI67, ZNF214, KBTBD6, KIF5B, LPGAT1, DPY19L3, ALG11, EXOC6, USP14, FAM91A1, EXOC8, ARRDC4, WDR36, WBP4, FZD6, TMEM161B, ENPP5, POC1B-GALNT4, ZNF569, ZNF267, RICTOR, CSDE1, G2E3, ARC, PHTF1, RAB23, LIFR, DKK3, SLU7, TLR1, MARCHF5, BMPER, ATP11C, UBE4A, CDC50A, SEC23IP, WNK3, NEDD4, PDE5A, JMY, RAD18, DLG1, CD36, HIPK3, RNPC3, BTBD1, SAMD8, SGCB, ZNF518A, MYH10, SERTAD2, MEF2A, OTULINL, STX7, PPP2R3A, SMG1, EIF4G3, TRAPPC13, UGT1A1, UGT2A2, BAG2, CDK6, ATR, BRCC3, MAP1B, SLC25A46, ASCC3, FAM177A1, CXCL3, MTMR10, CKAP5, KIF3A, DIXDC1, SBNO1, HIF1A, CYP7B1, ZNF300, CNOT6, ECT2, TAX1BP1, SRSF11, MATR3, TBC1D31, RPS6KA3, DMD, RAD21, PSIP1, ACSL3, CUL5, PRR14L, PGM2L1, CCDC82, PPP1R9A, MRC1, C2CD3, ECM2, P4HA1, RPS6KC1, PDZD8, CHIC1, CWF19L2, LRRFIP1, ZNF182, ANKRD28, USP47, POGLUT3, ANKRD44, KNTC1, UFL1, GPATCH11, MFN1, NAPEPLD, SUCO, UTP14C, ZBTB6, ZNF136, KCNJ1, CCDC66, TRIP12, SEL1L, SLC16A12, ENPP2, NFIB, ZNF766, STAG2, MSH2, CDC40, ACE2, SEPTIN11, PALM2AKAP2, NQO1, CMPK1, UGDH, CEP85L, MCM9, CXCL9, RFC4, PDZD2, CSNK1G3, CNTRL, USP8, RPAP3, SCYL2, CD274, KCTD12, PTPN11, LHFPL2, ZBTB10, ABCC9, YTHDC2, SUCLG2, ITGAD, CCT6B, GPBAR1, ZNF501, SMARCAD1, METTL14, CPNE4, RAPGEF2, POT1, GGNBP2, PAK2, CTSK, UBL3, KIAA0586, DDX3X, CHURC1, CD300LG, RNMT, INTS2, UCHL5, TLK2, ANKMY2, ZNF24, RNF38, ITGAV, CHMP5, STT3B, STRN, TMEM260, AEBP2, OXCT1, CCDC91, RBM43, YES1, TRAK2, NFXL1, SGTB, FOXN2, G3BP2, SLC15A3, TMF1, CCNE2, USP53, MASTL, MYCBP2, CXCL11, MARCHF7, CEP63, MPHOSPH10, ANKHD1, ABRAXAS2, ZEB1, SPRTN, ZNF148, RP2, MTERF2, ENDOD1, EIF2S2, BLTP3B, PTPN13, FAM111B, DNAJB4, PARP9, PJVK, PIK3CA, CCAR1, UPF3B, AFF4, SRFBP1, TRIM33, COQ10B, PKP4, HERC1, ACSL4, NCAPG2, UBN2, AKAP13, FEM1C, HYCC2, TRNT1, ERCC5, IQGAP2, MMGT1, CCDC47, CUL2, IL18R1, PGBD3, LXN, MARF1, FAM76B, PUM3, CEP128, HEATR5A, RDX, TPM1, FBXW7, P3H2, ZC3H15, SS18, ZBED5, MSANTD4, DKK2, RCN1, CPA3, ZNF121, RUFY2, TEAD1, KLHL42, ARL8B, SERPINI1, CCDC112, FOSB, SLMAP, ZNF354B, SNX4, MORC3, FRA10AC1, MRPL19, SLC4A7, GALC, ARHGEF12, ANKAR, ALDH1A1, SKA3, LUC7L3, ARHGAP15, SUCLA2, FNDC3A, GEM, RAD50, RNF19A, SNRK, STAT1, ERO1B, GLIS3, ZNF222, SMCHD1, TMOD3, ZNF57, KAT6B, ASAP2, EOGT, POLR3B, CARF, OAS2, RAPH1, VCPIP1, KLHL5, CMAS, DNAJC6, UEVLD, NR2C1, PPIP5K2, ZNF407, RAB21, BAZ2B, ITPRID2, TMEM267, CHML

Column: 12936_2022_4411_MOESM13_ESM.xlsx-Common_Annotation-MyList; 12936_2022_4411_MOESM13_ESM.xlsx-Common_Annotation-Gene_Symbol
Caption: DNA damage, cell division, HSV-1 infection, and microtubule-based process (Fig. 4C and Additional file **13**)  Additional file 13. Venn diagram analysis lists, term annotation and Metascape pathway enrichment analysis for significantly upregulated genes in primary rhesus macaque hepatocytes infected with schizonts in comparison to uninfected samples or uninfected bystander (negative) cells. Source data associated with Fig. 4
Genes (600): SEL1L, ADH7, N4BP2L2, KIAA0232, TVP23B, ZMPSTE24, SGCB, MAP3K7, TAOK3, ANKRD13C, DMTF1, FPGT, IFIH1, STT3B, LATS1, UGT2A1, MITF, DLG1, MPP7, FANCM, DUSP6, FOXN2, SAMD8, STS, DLD, YME1L1, CHN2, MARCHF7, SLC35G1, PRKCI, FRYL, MYO1B, VPS36, TUT7, ZNF33B, ITSN1, OPA1, IFIT2, PPM1B, TRAPPC11, JRKL, RECQL, GRB14, TASOR, FAR1, SMC6, PKN2, ZBTB11, MOSPD2, TEC, CDC50A, HACD2, TFPI, HBS1L, DNAJB4, SKIL, MINDY2, NNT, PLS3, TMTC3, ZNF600, BTRC, VPS13B, PRMT9, ARFIP1, ATF2, PRPF39, ARHGAP12, TGFBR3, NAMPT, ICAM4, ZNF302, TRIM23, MBTPS2, BCLAF3, FBXW11, BIVM-ERCC5, ZFC3H1, FAM91A1, PIK3R1, NAPB, ALG11, RGS1, CAV1, ALPK1, OSBPL11, NSD1, GPRASP3, STK38L, ABLIM1, DNAJC13, CXCL9, YTHDF3, CCDC66, GSKIP, ZNF514, MBNL1, VAMP7, PTGR1, CCDC6, PCYOX1, ACE2, SLMAP, SNX14, MFSD1, GRAMD1C, ENPP1, RALGAPA1, DOCK11, GOSR1, PNRC2, AFF1, PAQR3, PHLDB2, KLHL8, ADAM9, UGDH, RPAP3, SPTSSB, SLC1A1, C6orf120, IPO11, SLC17A5, ZNF181, RABEP1, GSAP, DNAJB14, CD36, CCDC68, IVNS1ABP, FILIP1L, EPRS1, KLF4, HERC4, STXBP5, GLCCI1, IBTK, TRIP11, DSG2, MAP3K2, PGGT1B, SLC17A8, PLOD2, USP8, PIK3CA, SORBS1, GMCL1, MBD5, AGPS, ZNF23, PTGR2, RAB6A, MMUT, TTN, CCL19, EFR3A, AMMECR1, MIA2, RANBP6, SLC9A2, PALS1, ZNF449, KCTD3, SLC30A9, SLAIN2, DDX3X, NLN, FAM13A, SIPA1L2, NIN, PHTF1, UVRAG, GNS, AGTPBP1, COG6, LIG4, MAP4K5, TWF1, SHROOM3, PJA2, SLC46A3, ZNF146, ENPP2, ITPR2, PRR14L, USP7, MTMR6, CAMK2D, TMEM255A, SNX10, PIK3CB, WDR11, KLF7, CCL5, SEC63, SLC39A8, TGFBR1, ZNF451, DKK3, CCDC141, JAK2, RSPRY1, GAN, ALCAM, NFIA, PLD1, MEF2A, KDM7A, CNTF, CEP152, CLIP1, FBXO30, BMPR1A, RNF128, PNN, OSGIN2, RAB3GAP1, WWC2, RNF6, SLC25A30, RRM2B, SNRK, DAB1, API5, TM9SF3, EDEM3, PNISR, RPS6KC1, NMD3, DLG2, RBBP8, CYP1B1, SBNO1, UTRN, TRIM22, ZNF75D, TFRC, ARHGEF6, MORC3, UHRF2, UGP2, KLHL28, CUL2, CEPT1, SAMD9L, IFIT1B, ZNF426, SULT1C4, RBL1, STAT1, STXBP3, ZNF879, GOLGA4, TBC1D23, ZFPM2, XPOT, CEP83, CDC7, BMPR2, BRCC3, NIPA1, HS2ST1, SLC35A3, GOLM1, ACSL4, METTL14, SPAST, ENPP5, BLTP3B, ANKRD17, KLHL7, FNDC3B, TMOD2, LRRC8D, MPDZ, ZNF28, ATRX, BLZF1, PLN, ZNF566, ADAM21, SETX, ACKR4, UACA, IFIT3, ITGA6, URI1, GCNT2, ZNF518B, DPP8, C2orf69, GDAP1, WASHC4, GLCE, NCOA3, ENPP4, ZNF225, MTX3, CLIP4, SF3B1, SLC16A12, NQO1, CLCN3, DKK2, ERCC6L2, YIPF6, NCKAP1, CUL3, TIMP3, RB1, ZNF407, USP15, ZNF224, SERAC1, ATP11B, ARHGAP42, ERI2, PPP1R12A, DDX60L, MAML2, SMC3, ASPH, PPP4R3B, PCDH20, EIF4G3, HACE1, PLK2, COBLL1, ICE1, ZNF26, ANKRD34B, MTM1, DCAF17, FGG, NR1D2, FGF7, DAAM1, BIVM, CD164, ZNF615, KIF27, DCUN1D1, GNAI1, ACSBG1, ZC3H11A, B4GALT6, CCSER2, LEFTY1, RABGAP1L, ZRANB1, LGR4, ACAP2, OXR1, CMPK1, DENND4A, SANBR, ZFP62, PTPN11, ATP13A3, PALM2AKAP2, CCAR1, HECTD2, USP25, ADAM10, DNAJC6, SRP54, TSNAX, TTLL7, LRRFIP1, RAB3GAP2, NCOR1, GPCPD1, AK3, GPRASP1, MRC1, C8orf44-SGK3, PTP4A1, ITGAV, PLS1, KLHL42, APOB, FAM171B, FEM1C, RPS6KB1, CDKN2B, PALB2, HSPA13, TCAF1, ITGA1, ERBIN, ZEB1, ABCA5, RB1CC1, RNF19A, PIK3R4, ZNF766, TSC22D2, ERMP1, GOLIM4, CLASP2, GMFB, GHR, GALNT1, CDC37L1, GOLT1B, PDS5B, HCFC2, RAB8B, RAB18, DMD, UFL1, DNTTIP2, SERPINI1, GADD45A, MAP2, SS18, ZNF614, PRKACB, ABRAXAS2, PLEKHH2, NAA30, ITSN2, RAI14, SWAP70, TMX3, PGM2L1, PKP2, RND3, ZHX1, JAK1, ETNPPL, SCYL2, IQGAP1, CD2AP, TBK1, PROSER1, STX17, KRIT1, GOLGA5, TBCK, RANBP3L, BAZ2B, MALT1, AHCTF1, SGK3, GPAM, UGT2A2, GNAQ, CLIC2, ACSL3, ANAPC4, LNPEP, SCAND3, MTMR10, CAB39, TGFB2, SLC25A32, PLCB1, IQGAP2, ZZZ3, ATP6AP2, KLHL5, ZNF180, SERINC1, SCARB2, SLF2, MFSD6, CREBZF, PNPT1, CCDC126, PWWP3B, ANGPTL7, ZNF83, NEXN, BACH1, COQ10B, SERPINE1, ALDH1A1, UBR2, DNAJC10, NADK2, STX7, TRMT1L, AGTR1, SGMS2, GBE1, KDM5A, ARID4B, CEP120, CMTM6, GALC, CCDC47, MAP3K20, RSRP1, ZNF281, PTPN4, ENTPD4, EHBP1, SCAMP1, DIPK1A, VPS50, BOD1L1, TCF12, VPS54, XAF1, SKIC3, APC, KIF5B, SLC30A5, EXOC5, YES1, SLK, SNX13, USP47, PI4K2B, P3H2, APPBP2, LMBRD2, KMT2E, HSPA4, CLDN12, SUCLA2, PDHX, SLC41A2, MAN2A1, NAA25, B3GNT2, GPATCH11, TRIB1, C2CD5, TACC1, AMIGO2, MEGF9, OSTM1, DTNA, DDAH1, KIAA0586, ELOVL6, SLC38A2, LACC1, DIXDC1, KIDINS220, PLCXD2, TRIM38, SLC16A1, TRIM24, YOD1, WDR44, SHOC2, ITGB1, ATP2C1, SCAF11, POGLUT3, CRLF3, FAM199X, ANKRD1, CHD9, LPL, SCFD1, SNX4, OXCT1, SLC39A6, PHF3, NAA50, DOCK1, TMED5, ABCD3, RNF14, CASK, POLI, MINAR1, CSDE1, MAGI3, NEK1, ZC3H13, HTATSF1, RDX, STRBP, VPS4B, ROCK1, GLYATL1, CAPN7, ZNF597, SETD7, ATL2, ZNF485, PTPDC1, GCLC, ME1, INTS2, KIF3A, AZI2, TMEM47, TMEM154, MYO6, ENDOD1, EOGT, KIF13A, INHBA, NARS1
